Paper: PMC11004420
Gene lists read by software from the paper's tables and supplementary files (Rummagene). Names were converted to human gene symbols, whatever the organism studied; row order is not kept.

Column: mmc1.xlsx-Sheet1-Purine_metabolism
Genes (171): PDE7B PDE1A DGUOK POLD4 PDE6B GUCY1A2 GUCY2F PDE6G ADCY9 NPR1 POLR3D ADCY1 ADCY7 PDE6D GUCY2C PDE1C POLR2E ITPA POLR2B NME2 POLR1B RRM1 APRT NUDT2 AK1 ENTPD5 POLD3 POLE4 GART NME3 POLR2J AK3 PDE6A PDE7A ENTPD8 POLR3GL POLR3K ENPP3 NME4 PDE4C AMPD1 ATIC NPR2 NTPCR POLR1H POLR3C ENPP1 AK8 PGM2 PDE3B GUCY1A1 AK7 NUDT9 POLA1 POLR2I GUK1 NT5C PRPS1 ADCY6 ADA PFAS NME1 PDE4B POLR2J2 HPRT1 POLE3 HDDC3 PPAT POLR1C ENTPD6 ADPRM PDE3A NT5C3A POLR3G PDE8B POLR1E POLD2 XDH ADCY3 PDE6H POLA2 PRIM2 PDE4A POLE URAD ADCY8 NT5E POLR3B NT5M NME7 POLR1F POLR2C AMPD2 POLR2K POLR3H POLR3A CANT1 POLE2 PDE2A IMPDH2 POLR2G PDE10A PRPS1L1 POLR1A NT5C1B NME6 PDE1B ENPP4 ENTPD2 POLR2H GUCY1B1 POLD1 AK9 AK2 ADCY4 NUDT5 AMPD3 GMPS PAICS AK6 ADCY2 PGM1 PDE11A PAPSS1 DCK GMPR ADCY10 PRPS2 PKM POLR2L ENTPD4 RRM2 ADSS2 POLR2D PRIM1 ADK GDA POLR3F PRUNE1 PNP PDE4D GUCY2D PAPSS2 ADA2 NT5C2 AK4 PDE5A ALLC AK5 RRM2B PDE9A ADCY5 ENTPD1 NT5C3B ENTPD3 PDE8A IMPDH1 POLR1D NUDT16 PKLR GMPR2 FHIT PDE6C POLR2A PNPT1 ADSS1 POLR3E NT5C1A POLR2F ADSL POLR2J3
